Paper: PMC7251110
Source: Rummagene, which extracts columns of genes from supplementary tables. Genes are given as human symbols even where the study used another organism, and not in the table's order.

Column: 41467_2020_16443_MOESM4_ESM.xlsx-fig1A-The_mutations_of_the_genes_with_p_value_0_05_caused_the_significant_increase_of_HR_mutation_signature
Genes (40): BRD1, SMARCA2, BRDT, SP110, BAZ2A, ATAD2B, BPTF, SP100, TAF1L, ZMYND11, BRD9, BAZ1B, RINT1, ATAD2, EP300, BRD8, ASH1L, KAT2B, TRIM33, KMT2A, BRWD3, BRD2, BRD3, TRIM24, BAZ2B, PBRM1, BRWD1, ZMYND8, CECR2, TRIM66, KAT2A, BRPF3, PHIP, SP140L, BRD4, BAZ1A, SP140, BRD7, TRIM27, SMARCA4

Column: 41467_2020_16443_MOESM4_ESM.xlsx-fig1A-Unnamed_4; 41467_2020_Article_16443.nxml--Unnamed_0
Caption: six BRD-containing proteins is associated with high HR-associated mutation signatures (signature 3) (p < 0.0**1**)  Bromodomain-containing protein–HR signatureHigh signatureASH1LATAD2ATAD2BBAZ1ABAZ1BBAZ2ABAZ2BBPTFBRD1BRD2BRD3BRD4BRD7BRD8BRD9BRDTBRPF1BRPF3BRWD1BRWD3CBPCECR2EP300KAT2AKAT2BKMT2APBRM1PHIPSMARCA2SMARCA4SP100SP110SP140SP140LTAF1TAF1LTRIM24TRIM28TRIM33TRIM66ZYMND8ZYMND11
Genes (39): TRIM24, BRD9, EP300, KAT2A, TRIM33, SMARCA4, BRD3, CECR2, BRD4, BRWD1, BAZ2B, SP140, BRPF3, BRD7, BRWD3, KAT2B, ASH1L, ATAD2B, TRIM66, BRD1, TAF1, PHIP, PBRM1, SP140L, BPTF, SP100, BAZ1A, TRIM28, SP110, ATAD2, BRD8, BRPF1, BAZ2A, BAZ1B, BRDT, TAF1L, KMT2A, BRD2, SMARCA2
